Gene lists read by software from the paper's tables and supplementary files (Rummagene). Names were converted to human gene symbols, whatever the organism studied; row order is not kept.

Genes (115): ABCC1, ABCC4, ACADL, ACADM, ACADS, ACE, ACMSD, ACSM2A, ACSM5, ADHFE1, ADRA1A, AGXT, AHR, AKR1D1, ALDH18A1, ALOX12, ALPL, ALX3, ANGPTL3, ANKH, ANPEP, APOE, ARSA, ASPG, BHMT, CBS, CCDC57, CETP, CFAP251, COMT, CPT2, CRAT, CYP2C8, CYP2C9, CYP3A5, CYP4A11, DMBX1, ECI2, ELOVL2, ETFDH, F12, FMO3, FUT2, GADL1, GCDH, GCKR, GLS2, GMPR, GOT2, HAO2, HEATR4, HPS5, IDO1, ISYNA1, IVD, KLKB1, KNG1, KYAT1, LACTB, LIPC, LIPG, MBOAT7, MCCC1, MGAM, NASP, NAT8, NR1I3, NT5E, NUBP2, OPLAH, PAH, PAOX, PDXDC1, PHGDH, PM20D2, PPM1K, PRODH, PRRC2A, PSPH, PYROXD2, RAB3GAP1, RNF167, SCAPER, SCD, SGPP1, SH2B3, SKIC2, SLC13A5, SLC16A10, SLC16A9, SLC17A3, SLC1A4, SLC27A2, SLC2A9, SLC51A, SLC5A11, SLC5A6, SLC6A12, SLC6A13, SLC6A20, SLC7A5, SLC7A6, SLC7A9, SNAI2, SPTLC3, SRD5A2, SUCLG2, SULT2A1, TDO2, THEM4, TKT, TYMP, UGT1A1, UGT3A1, ZCWPW1
Column: mmc1.xlsx-Supplementary_Table_2-Locus_Name
Caption: Multimedia component 1

Genes (85): ACADL, ACADM, ACADS, ACE, ACMSD, ADHFE1, AHR, AKR1C4, AKR1D1, ALDH18A1, ALOX12, ALPL, ANGPTL3, ANPEP, ARSA, ASPG, BHMT, CBS, CETP, COMT, CPT2, CRAT, CYP2C9, CYP3A5, CYP4A11, ECI2, ELOVL2, ETFDH, F12, FADS1, FMO3, FUT2, GCDH, GCKR, GLS2, GMPR, GOT2, HAO2, IDO1, ISYNA1, IVD, KLKB1, KNG1, KYAT1, LIPC, LIPG, MBOAT7, MCCC1, NAT8, NT5E, OPLAH, PAH, PHGDH, PPM1K, PRODH, PSPH, PYROXD2, SCD, SGPP1, SLC13A5, SLC16A10, SLC16A9, SLC1A4, SLC22A1, SLC22A5, SLC27A2, SLC2A9, SLC5A11, SLC5A6, SLC6A12, SLC6A13, SLC6A20, SLC7A5, SLC7A6, SLC7A9, SPTLC3, SRD5A2, SUCLG2, SULT2A1, TDO2, THEM4, TKT, TYMP, UGT1A1, UGT3A1
Column: mmc1.xlsx-Supplementary_Table_2-Predicted_causal_gene; mmc1.xlsx-Supplementary_Table_4-Predicted_causal_gene_by_Shin_et_al
Caption: Multimedia component 1

Genes (13): ABO, APOA5, CPS1, DDC, DIP2C, GBA3, GGT1, MARCHF8, NAT2, PEX5L, PPM1K, SLCO1B1, ZPR1
Column: mmc1.xlsx-Supplementary_Table_3-Locus_name
Caption: Multimedia component 1

Genes (9): ABO, APOA5, CPS1, DDC, GGT1, NAT2, PPM1K, SLC22A1, SLCO1B1
Column: mmc1.xlsx-Supplementary_Table_3-Predicted_causal_gene
Caption: Multimedia component 1

Genes (498): ABCC1, ABCC4, ACADM, ACADS, ACE, ACOT1, ACOT2, ACSL6, ACSM1, ACSM3, ACSM5, ACSM6, ACTN1, ADAM10, ADHFE1, ADRA1A, AFF4, AGAP1, AGXT, AKR1C3, ALDH18A1, ALDH1A2, ALDH2, ALMS1, ALOX12, ALPL, AMPD3, ANGPTL3, ANKFY1, ANKH, ANKIB1, ANPEP, ANXA4, AOC1, APH1B, APOE, ARPC1A, ARPC1B, ARSA, ARVCF, ASF1B, ASPSCR1, ASTN1, ATF6B, ATG4C, ATG9B, ATP11B, ATP5MF, ATP8B4, ATRAID, AVL9, BAG6, BAHD1, BASP1, BCAM, BCL2, BHMT, BHMT2, BLOC1S2, C12orf43, C17orf107, C1QBP, CABIN1, CACNA1C, CACUL1, CAD, CALR, CAMTA2, CAPN5, CBS, CCDC163, CCDC57, CCDC6, CCDC77, CCNT2, CCT6A, CD2, CD8A, CDC14A, CDH1, CDH3, CEP152, CEP89, CERS6, CES4A, CETP, CFAP251, CHKB, CHTF18, CIMAP1B, CLEC16A, CLXN, CMIP, CNPY2, CNPY4, COA8, COMT, COPB1, CPQ, CPSF4, CPT1B, CPT2, CRAT, CRLF1, CYP2C18, CYP2C19, CYP2C8, CYP2C9, CYP3A43, CYP3A5, CYP3A7, CYP4A11, CYP4B1, CYP4V2, CZIB, DAB2, DARS1, DCAF7, DCUN1D1, DCXR, DDAH2, DDB1, DIP2B, DIPK1A, DISP2, DLGAP4, DNAH14, DNAJC13, DNASE2, DOCK10, DOCK3, DOCK7, DOLPP1, DOP1A, DUS1L, DXO, ECHS1, ECI2, EEF1E1, EEF2K, EFCAB14, ELL, EME2, ENDOG, ENO3, ENTPD1, EPPK1, ERI3, ETFDH, EXOSC4, EXOSC7, F11, F12, FAAP24, FADS1, FADS2, FADS3, FAHD1, FAM149A, FAM216A, FAM217A, FAM234B, FAM53B, FARSA, FASN, FBXO21, FBXO39, FGD4, FGF14, FGR, FMO2, FMO3, FNDC4, FOXN3, FPGS, FTSJ3, FUOM, FUT2, GADL1, GANAB, GCDH, GCGR, GCKR, GMPR, GOT2, GP1BA, GPAA1, GPR158, GPRIN1, GPS1, GRID2IP, GRM1, GTF2H1, HAGH, HEATR4, HELLS, HERC6, HK1, HLA-DQB1, HLA-DQB2, HOOK2, HPS1, HPS5, HSP90AA1, IDE, IDO1, IDO2, IGFALS, IMMP2L, INCA1, INCENP, IRF1, ISYNA1, ITIH4, IVD, KANSL1L, KCNH6, KCNQ5, KDM5A, KIF1C, KIF3A, KLC1, KNSTRN, KRTCAP3, KYAT1, KYAT3, LACTB, LDAF1, LDHA, LIMD1, LIN52, LIPC, LIPG, LMAN2, LPP, LRRC25, LRRC45, LRRC8A, LY6G5B, LY6G5C, MAB21L4, MACF1, MAF1, MAGI2, MAMSTR, MAN1A2, MAP3K19, MARK3, MAST2, MBOAT7, MCCC1, MCM6, MEIOB, MGAM, MICB, MKNK1, MLEC, MMACHC, MMP25, MOB3C, MOSMO, MRGPRX3, MRPS34, MSANTD1, MSH4, MSR1, MTPN, MUC4, MXD3, MYBL1, MYO5A, MYO9B, MYT1L, NAT8, NAV1, NBPF3, NCAPH2, NELFE, NEU1, NFATC3, NFIX, NIPSNAP2, NKD1, NLRC4, NLRC5, NME3, NOC3L, NOTCH4, NRBP1, NRG4, NRN1L, NSUN4, NT5E, NTAN1, NTN5, NUBP2, NUDT19, NUDT3, NUMB, OPLAH, OXR1, P4HA2, PAH, PAK2, PALB2, PAOX, PARP10, PARVB, PCLAF, PCYT1A, PDCD11, PDCD5, PDILT, PDLIM1, PDLIM4, PDXDC1, PEX11A, PGM1, PGPEP1, PHGDH, PHYHD1, PIK3R3, PKN3, PKNOX1, PLA2G15, PLEC, PM20D2, PNPT1, PNRC1, PPDPFL, PPID, PPM1G, PPM1K, PPME1, PPP1R10, PPP1R13B, PRDX1, PRDX2, PRELID1, PRKCD, PRMT7, PRODH, PRPF31, PRRC2A, PRRT1, PSMC5, PSMD9, PTCD1, PTDSS2, PTPA, PYROXD2, RAB24, RAB8B, RAC3, RANBP3L, RAPGEF6, RASIP1, RBMS2, RERE, REV3L, RFX1, RNF167, RNF182, RPAP3, RPE, RPL39L, RPS27L, RRN3, RSF1, RSU1, RTBDN, RYR1, S100A10, S100A11, SACK1E, SAP130, SCAPER, SCD, SCO2, SEC16A, SFRP5, SGPL1, SH3GLB2, SHARPIN, SIPA1L1, SKIC2, SLBP, SLC16A10, SLC16A3, SLC16A9, SLC17A1, SLC17A3, SLC1A4, SLC22A4, SLC22A5, SLC25A11, SLC27A2, SLC2A9, SLC30A6, SLC38A7, SLC4A2, SLC51A, SLC52A1, SLC5A11, SLC5A6, SLC60A2, SLC6A12, SLC6A13, SLC7A5, SLC7A6, SLC7A9, SMARCB1, SMPD3, SNCA, SNED1, SNX17, SPAG7, SPAST, SPOUT1, SPPL3, SPRYD4, SPTLC3, SRSF12, SSBP4, STRADA, STRIP1, STX2, SUCLG2, SULT2A1, SUMF2, SUPT3H, SYCE2, SYCP2L, SYMPK, SZRD1, TAF6, TBC1D12, TBC1D13, TCTN3, TDG, TDO2, TDRD12, TDRD9, TEKT1, TELO2, THEM4, THUMPD1, TKT, TLL2, TM4SF19, TMC4, TMEM163, TMEM176A, TMEM176B, TMEM225B, TMEM258, TMEM69, TNIK, TNK2, TOMM40L, TOR1A, TPM1, TPRKB, TRIM38, TRIM4, TRIM54, TSG101, TSPAN1, TYMP, UBXN4, UFSP2, UGT1A1, UGT1A6, UGT1A7, UNC119B, USP1, USP40, VIPR2, VMP1, VPS54, VSX2, VWA7, VXN, WDR83OS, WDR97, WHR1, XDH, XRCC3, ZDHHC19, ZFP90, ZFPM1, ZKSCAN5, ZNF317, ZNF346, ZNF430, ZNF513, ZNF697, ZNF713
Column: mmc1.xlsx-Supplementary_Table_4-eGene; mmc1.xlsx-Supplementary_Table_5-Gene_Name
Caption: Multimedia component 1

Genes (147): ABCC1, ABCC4, ACADM, ACADS, ACE, ADAM10, ADRA1A, AGXT, AKR1C3, ALDH18A1, ALDH1A2, ALDH2, ALMS1, ALPL, ANPEP, AOC1, APH1B, APOE, ARVCF, BAG6, BCL2, BHMT, BHMT2, C1QBP, CACNA1C, CAD, CALR, CBS, CD2, CDH1, CETP, COMT, CPQ, CPT1B, CPT2, CRAT, CYP2C18, CYP2C19, CYP2C8, CYP2C9, CYP3A43, CYP3A5, CYP3A7, CYP4A11, CYP4B1, DARS1, DCXR, DDAH2, DDB1, DOCK10, ECHS1, ECI2, ENO3, ENTPD1, F11, F12, FADS1, FADS2, FARSA, FASN, FGR, FPGS, GADL1, GANAB, GCDH, GCGR, GMPR, GOT2, GP1BA, GRM1, HAGH, HK1, HLA-DQB1, HSP90AA1, IDE, IDO1, INCENP, ISYNA1, IVD, KCNH6, KCNQ5, KDM5A, KLC1, LDHA, LIPC, LIPG, MARK3, MCCC1, MGAM, MKNK1, MMACHC, MMP25, MSR1, MYO9B, NOTCH4, NT5E, OPLAH, P4HA2, PAH, PAK2, PALB2, PCYT1A, PDXDC1, PHGDH, PIK3R3, PKN3, PPID, PRDX1, PRDX2, PRKCD, PRODH, PRRC2A, PSMC5, PSMD9, PTDSS2, RAB8B, RYR1, S100A10, S100A11, SCD, SFRP5, SGPL1, SLC16A3, SLC1A4, SLC22A4, SLC22A5, SLC5A11, SLC5A6, SLC6A12, SLC6A13, SMARCB1, SMPD3, SNCA, SPTLC3, SUCLG2, SULT2A1, TDO2, TNIK, TNK2, TYMP, UGT1A1, UGT1A6, UGT1A7, USP1, VIPR2, XDH, XRCC3
Column: mmc1.xlsx-Supplementary_Table_6-Gene_Name
Caption: Multimedia component 1

Genes (40): ACADS, ALDH18A1, ALDH2, APOE, BHMT, BHMT2, CBS, CRAT, FNDC4, GCKR, GRM1, HSP90AA1, ISYNA1, IVD, KLC1, LDHA, NAT8, NT5E, PAH, PHGDH, PRKCD, PRMT7, PRODH, RERE, RYR1, SLC16A9, SLC22A4, SLC2A9, SLC5A11, SLC5A6, SLC6A12, SLC6A13, SLC7A5, SLC7A6, SNX17, TKT, TYMP, UGT1A1, UGT1A6, UGT1A7
Column: mmc1.xlsx-Supplementary_Table_7-Gene
Caption: Multimedia component 1

Paper: PMC7424797
